Paper: PMC8248826
Source: Rummagene, which extracts columns of genes from supplementary tables. Genes are given as human symbols even where the study used another organism, and not in the table's order.

Column: IDRD_24_1233588.nxml--Formula_code
Caption: **Table 1**  Characterization of the prepared AZD-loaded penetration enhancing hybridized vesiclesF1F2F3F4F5F6F7F8F9F10F11F12F13F14F15F16F17F18
Genes (11): ATP5PF, F10, F11, F12, F2, F3, F5, F7, F8, F9, MAMLD1
